Gene lists read by software from the paper's tables and supplementary files (Rummagene). Names were converted to human gene symbols, whatever the organism studied; row order is not kept.

Genes (660): CDKN3, RAB1A, VCAN, SRSF10, SENP5, ACVR1, UTP23, GPD2, SPATA2L, EIF1B, IL6ST, YWHAZ, ENTPD6, PFDN2, YTHDC1, STK38L, IL1R1, PLA2G6, NIFK, UPP1, ITPRID2, TENT5A, BTF3, ARHGEF2, CD274, SERPINB9, DMKN, CSNK1G3, NACC1, HAT1, ADCYAP1, TDG, ZPR1, C19orf81, PDLIM4, PHF5A, MAFF, RPL38, ANKRD28, ZFAND2A, RRP15, ARIH2, KDM5B, UAP1, RBM18, AFTPH, LTBP4, RPF2, PIKFYVE, CEP15, XPR1, PCOLCE, HERPUD1, ZNF140, PPP1R15A, ING1, UBE2H, CNIH1, CLK1, NR3C1, HNRNPA1L3, DUSP4, MINPP1, TNFRSF12A, DSEL, FERMT2, ALG2, ATF4, SAT1, MKLN1, MBNL2, ADAMTS1, TBC1D15, BTBD19, IL13, SOCS3, PEAK1, FBLN2, SQLE, THBS2, KCTD9, SHOC2, NUP54, DENND5A, FOSL1, TNFAIP1, TAPT1, PALLD, FST, XIRP1, NOB1, RPL19, PIGA, PTRH2, CCL20, BCL2L13, JMJD1C, MAGOH, PHLDA2, COPS2, GLS, MAFK, DNAJC2, FUNDC2, SNRPA, MMP3, PKP4, AUH, TIMM10, FLNA, BCL2A1, VPS37A, CLIC4, RHBDD2, C1orf52, IP6K1, PTGS2, USP9X, CASK, LAMA4, ECD, UBE2B, PSMC6, AZIN1, CD300C, FOS, ODC1, STX1A, IL23A, COL1A2, JDP2, CCNL1, SLC7A1, TAMALIN, CXCL3, TAX1BP1, THBS1, DDX60L, TANK, CDKN1B, RGS2, NT5E, APLP2, RRP12, LRRC59, ZHX2, SPP1, TIMP1, NOLC1, MRPL39, TRAF3IP2, MARCKS, HGS, TMX4, ADRB2, STRAP, RLIM, SDE2, TBC1D23, GORASP2, KMT2E, MED19, IL11, TMEM135, ARL8B, DHRS9, ATP6V1A, SERINC1, CEBPG, ANXA1, IVNS1ABP, MMADHC, CTSH, IGFBP4, TRA2B, MEX3D, EIF2AK3, CDC37L1, PDE4DIP, CSDE1, VEGFA, YPEL5, RELL1, ITGB5, CDC42SE1, SHLD2, SLC26A2, MEDAG, VSIR, ZNF593, IL6, TNFRSF21, PTPN1, LATS2, HNRNPH1, STX11, RPS9, ZNF33A, PPIL4, FBXO30, RBM47, DDX3X, BTG2, SMIM13, ARF4, BIRC3, UBC, EIF3I, SLC37A2, SUGT1, AKIRIN1, DESI1, DUSP6, EEF1A1, RPL22L1, MEF2D, ADAMTS4, TFG, HSF1, CCDC174, NFIL3, NAPG, ISLR, MFSD12, DLG4, ARK2N, GCC1, RAB30, KPNA4, TET2, STOM, ELOVL6, AREG, NXT1, PIP5K1A, SS18L2, CPEB2, ADGRE2, CXCL12, CHORDC1, MYADM, PSMD12, RPS6, WDR1, IL1RN, BTG3, UBE2A, ADNP2, STK17B, ZFAND5, LRRC8B, TRA2A, TERF2IP, TMEM158, PLAU, MRPL49, CLK3, COL1A1, TAF13, RPS27, CEBPD, HSPA13, CLCN3, ZNF562, LPIN1, FER, RBM39, COQ10B, MAP3K2, RRN3, ADAM17, BCCIP, UBE2D1, TRIB1, TLCD3A, PICALM, CCDC59, LRRFIP2, RSL24D1, SRGAP2B, SERTAD1, LFNG, PDGFRB, SCD, DHX36, BTAF1, SLC7A5, DDX21, TMEM39A, PHF6, SESN2, DUSP1, IER2, GTPBP4, CCNA1, LRRC40, NRIP3, PGAM1, RIOK2, DNAJB5, TSPAN31, TMEM18, DUSP5, TRIM24, LRP12, CYLD, VMP1, GLRX3, NRBF2, ELL2, SAMD4B, TMEM88, INHBA, TNFSF4, KANSL2, EIF5, FGFR1, SF1, CIAO2B, USP7, TRPS1, RPL9, PSME4, BLTP3B, ZFP36L1, TP53BP2, STX5, TMEM41B, SRGAP2, POLR3D, FASN, BMPR2, ATAD3B, RMC1, MAP3K8, RGS1, CCL7, CCDC80, STK17A, YRDC, PHLDA1, EIF2S1, NSRP1, BZW1, LMNA, CACUL1, TRMT10C, EAF1, ANKRD10, SLC38A2, STARD4, DDX50, ANGPTL2, LMO4, SLC35E4, PGM3, SYNJ2, EIF3H, LRRC75A, YIPF6, ZFP36L2, EGR2, NOP16, NAB1, IL6R, FBXW11, B4GALT1, DSTN, LONP1, SPOCK1, SMOX, DCBLD2, RPL13, LARP1B, PCGF5, NFKB1, TXNL4B, NPM1, RPS6KA3, INSIG1, SOWAHC, NCOA7, LRIF1, SEC24D, SMIM12, GLUD1, SNRPD2, RPLP1, CDV3, CRISPLD2, UQCC4, SHISA2, RPL35A, FAM107B, CCN1, FHL2, KDM6A, ATF3, ATP2A2, PTGER4, RND3, ABCE1, LAPTM4B, HERC1, SNX9, HUWE1, IGFBP6, GREM1, CTNNA1, RPL30, HNRNPAB, SZRD1, YME1L1, ABHD5, ZNF267, IL33, IARS1, DAZAP1, CHMP4B, RO60, RIPK2, ADIPOR2, HIPK2, FAM241A, ZNF697, KIF21A, MSMO1, IER3, CTNS, DPM1, RASGEF1B, HSP90AB1, DBI, DENND4A, HTRA1, RIT1, CHAC1, TOMM7, ZNF704, MAP1LC3B, PSMD11, MLF1, TRIB3, ZC3H15, SLC3A2, FBXL5, GNL1, TEX30, TMOD3, CTDSPL2, DNAJB6, TUBA1C, MYC, SH3D19, UTP6, EIF3J, NREP, BIRC2, IDH1, ADM, PFDN5, NUS1, CSGALNACT2, VPS37C, SPAG9, CHD3, CYBRD1, GPCPD1, EEF1D, CD300A, PIM3, TBC1D1, DNAJC21, HERC4, ITGA5, SNX33, RCL1, GADD45G, NEU4, ZNF644, UBE2S, CHSY1, WDR45B, PNO1, SH3BP5, JUND, IRAK2, EGR4, BIN3, HNRNPA1, FAM20C, FCF1, ARL10, USP53, NRP2, PLK3, MAPK1IP1L, ICAM1, MEX3C, SPSB1, TTYH2, ZBTB17, MAPKAPK2, TUBE1, RAB21, KLHL18, GNA13, OTUD4, FICD, ID3, NPC1, TNFRSF10B, SORBS1, ANKLE2, RBBP5, ARL13B, NAMPT, CEP57, PTS, CXCL2, PPRC1, CENPN, SERPINE1, FBXO7, WTAP, CCL1, LUC7L, HAUS2, RRAS2, PDCD10, NANS, RPS21, ACBD3, RPL7, SRC, KDM6B, PUM3, CTNNB1, SGK1, MAPK8, CXCL8, TTC33, CRY2, GABPB1, MMGT1, THBD, RRAD, AEN, SAMD8, ITGAV, VDAC2, ZFC3H1, RHOB, BRIX1, H3-5, GPATCH4, ILF2, GK, ACKR3, NEU1, LIF, AMIGO2, ARRDC3, DNAJB2, NIPA2, NUDT4, SLC25A33, KIFC3, ATP2B1, JUN, RPL37, BCL6, USP12, TIMM44, SLC7A11, SUCO, SLC20A1, RSRC2, NIP7, PSAP, KCTD5, RPL23, ZNF333, TARS1, PKNOX1, ENC1, C1orf21, GTPBP2, CHD1, TSC22D3, ZNFX1, CWC25, DLST, CCN5, F3, CCL2, ZNF146, PEA15, RLF, UFM1, FYN, DPH3, PLEK, CRYAB, DDA1, ZNF317, RNF5, TMEM248, DYNLT3, FN1, STK24, SAMD9L, SENP2, RGS16, SAMD4A, HEG1, SPON2, NAA50, RPL24, CHST11, ELOVL5, ATG101, SLC25A25, BHLHE40, GNL2, PPP1R15B, KRR1, GSTO1, FHOD1, WBP11, ZBTB38, UTP4, CCL3L1, MTRF1L, DUSP14, TNFSF14, RIOK3, MAPK6, CD44, FGF7, FGFR1OP2, EGR3, STC1, WDR43, PSMC4, RILPL2, MIS12, TNFRSF1A, POLR1C, SLC19A2, GADD45A, MTMR9, SPRY2, POLR3C, CSF2, PMAIP1, CREB5, MAK16, IMP3, YARS1
Column: 12864_2023_9702_MOESM2_ESM.xls-cluster_four_902genes-Table_S2_Gene_transcripts_in_the_clusters_four_and_six_related_to_Figure_3
Caption: and cluster six relative to IgECL or IL-33 single stimulation (Fig. 3B). There were 90**2**  Additional file 2: Table S2. Gene transcripts in the clusters four and six, related to Fig. 3

Genes (433): TMEM208, CCSER2, COL6A2, NENF, RIOK1, CADM1, MTMR2, IL24, SDC4, RUNX1, PHF20L1, NDFIP2, TGFBI, STK40, IL1A, NFKBIE, RPSA2, DHX15, RSPRY1, IBTK, PITPNB, PDIA6, TNFAIP6, NDUFB9, ETFDH, S100A10, BLZF1, RPL35, PTPN11, COL6A3, UBTD1, RPS16, ATP6AP2, LMAN1, PDXK, EIF3A, GOLGA4, WWC2, CMSS1, KIAA1143, GOLT1B, SEH1L, RBM28, YIPF4, PDPN, HSPA14, ITFG1, SEC61G, SRPX, ATP5F1B, TFPI2, SLC35B1, MAOA, RPS18, GPBP1, FAP, TGM2, GRPEL1, SERPINH1, AARS1, PKIG, COPS8, SELENOS, MRPL54, RPL41, PUS1, NAA15, UBQLN1, SARAF, MPHOSPH10, BUD31, ACYP2, CCDC50, SREK1, ZFPL1, TUBA1A, SF3B5, RGS3, IL13RA1, DCN, LAMB2, LARS1, CSF3, RTCA, SPHK1, FPGS, RDX, RNF139, TGFB1I1, MT2A, PPP2CB, STARD3NL, CEP95, SLCO4A1, MYO1E, BAZ2A, SERPINF1, MYL12B, DPP4, MSTO1, TRAF1, USP14, SEC61A1, ATP8B4, CALU, CREB3, FAM91A1, SERPING1, MED13, RPL15, B3GNT4, PLOD2, RMP64, PCNP, NNMT, DOHH, COPA, GNA15, CA12, MTHFD2, LTAP1, PTGER3, CARS1, SETD5, PITRM1, POFUT2, AIMP1, BGN, RPL37A, IPO7, CYTIP, CDC73, SLC35A2, DERL2, MARCKSL1, CALB2, LRRC32, RPS5, SLC27A2, PITPNA, QTMAN, PCNX1, MMP14, RBM17, TUBB6, PGGT1B, SRP72, GAR1, RAN, CAVIN3, FNDC3B, DEDD2, IL1B, CAMTA1, SLC4A2, ATP6V1C2, CDC26, HCCS, RAI14, SEC63, RYBP, KTN1, MME, RGL1, RPS25, PLA2G4A, MTRR, AK2, CPD, S100A16, TRNT1, RPS7, MYG1, RPL12, NINJ1, BCAS4, SLC39A7, SELENOT, EFEMP2, ADPGK, ZNF622, SLC39A14, ITK, RNF41, SLC25A13, RPS27A, C5orf22, SLC36A4, SNRPB2, EIF1AX, HYOU1, SF3B1, TNFRSF18, SIKE1, SLK, TMEM126A, CUL1, ADAM12, HIPK1, PLPP5, ADAM9, BYSL, ORMDL3, TNFAIP8, RPLP0, CNOT9, SH3GL1, MFSD2A, SRP14, CXCL1, CHI3L1, SGPL1, TMF1, GJA1, PITPNM1, AZI2, HUS1, IL7R, SPCS2, ANXA5, ORMDL1, GOLM1, MBD5, SGTA, NUCB2, RPS19, PLK2, RARRES2, SCARB2, ABI1, TOMM22, SEC61B, RSL1D1, MYDGF, FBLN1, TMEM120A, TMEM167B, CHST7, PTGES, PUM1, COL6A1, TNFAIP3, MLF2, VEZT, TMEM165, ENPP3, NEK7, EIF5A, SERP1, TSPAN3, UQCC2, LRP1, NECTIN2, IL5, HLA-E, BLOC1S2, CBFB, POLR2B, SUSD6, EPG5, LOX, RNF19B, ATAD3A, MACIR, RPS24, IFT57, TNFAIP2, DPH2, MSC, NSMCE2, GSTP1, SGMS1, EHD4, TMED5, MT1E, CTHRC1, PTPN12, ADAMTS14, MXRA7, EPB41L4A, SET, COL15A1, TMEM64, CASP4, WAPL, GPN2, PRELID3B, MBD2, KPNB1, SLAMF1, PRXL2C, MBD4, SKIL, GINM1, KGD4, MAPK1, PPP3CC, POSTN, RPS23, IKBIP, CTU2, PFKFB3, HRH1, CHCHD2, SRSF11, RRP1, NFKBIB, RPL29, SEC23B, NUCLEOLIN, USP16, GALNT12, SRP68, ARHGEF12, PSMB7, SERPINE2, TNC, EIF5B, EIF2S2, EIF3F, TSLIG3C, G0S2, ANXA2, TMSB4X, PAM, SIL1, CTSK, RELA, RNF121, APP, CNN3, VIM, TSLIG1, MFGE8, TIMM17A, YBX3, MTSS1, CCNC, RPS14, DNAJC1, MLH1, SRPRA, SMAD7, SDF4, B3GALT2, PRRX1, GAB2, ZSCAN18, MYL9, CELF1, SSR3, RAB5A, RELB, LRIG1, PSTPIP2, FAM3C, COL13A1, MFAP4, P4HA1, SPARC, MTMR3, NBDY, TWIST2, SELENOF, ERLEC1, FDPS, TNFRSF9, PRRC2C, ERO1A, FHIP1B, NDUFA6, ATF6, ARFIP2, MED8, SSR2, DCTN4, SNRPD1, BAALC, CCT2, COX7A2, WNK1, RPL10A, CYSTM1, SELENOM, IGFBP7, PSMD14, TM4SF1, STRIP2, ZNG1A, MAGT1, TICAM1, PAIP2, LMAN2, UBA52, FBN1, ACP1, TM2D3, CHIC2, DLC1, SLC30A5, PAPOLA, ECE1, SHMT2, PDIA3, ANKRD17, UBE2J1, EHD1, ADIPOR1, RANBP9, THY1, VEGFC, RPN1, TWIST1, TMEM263, CCDC18, RAB31, NFKBIA, RCN3, HNRNPDL, PDGFA, SLC4A7, MGAT2, STK26, TSR1, ELP2, TVP23B, RPS12, FKBP10, PRDM8, ARFGAP1, TIMM9, EPRS1, NCOA3
Column: 12864_2023_9702_MOESM2_ESM.xls-cluster_six_641genes-Table_S2_Gene_transcripts_in_the_clusters_four_and_six_related_to_Figure_3
Caption: and cluster six relative to IgECL or IL-33 single stimulation (Fig. 3B). There were 90**2**  Additional file 2: Table S2. Gene transcripts in the clusters four and six, related to Fig. 3

Genes (194): RAI14, POSTN, PRDM8, ADAMTS1, CCL2, ZFC3H1, TM4SF1, RGS1, TNFSF14, ELL2, HLA-E, ID3, C19orf81, EGR2, STC1, TNC, SUCO, ITGAV, SGPL1, CHIC2, TNFRSF9, SLC35E4, HIPK1, FOS, IL6, CREB5, CCL1, CCL3L1, IL11, TNFRSF21, VCAN, MAFF, SLC19A2, TGFBI, NFIL3, DHRS9, PHLDA1, ZNF697, MLF1, SMAD7, NRP2, IL24, RRAD, SAMD8, CHST7, PLAU, UFM1, TNFAIP3, NT5E, MEDAG, ACKR3, NAMPT, NEU1, INHBA, NFKB1, KIF21A, IL13, USP53, G0S2, FAM107B, ITK, MYADM, LRIG1, MFSD2A, SQLE, MTSS1, PLEK, IL5, ARRDC3, MSC, EGR4, DUSP1, PALLD, CXCL2, XIRP1, SGK1, TAMALIN, ZFP36L2, TMEM158, LRRC8B, CD274, SLC7A11, PIM3, GALNT12, RND3, PHF6, AMIGO2, PLK3, SOWAHC, MYC, TRIB1, PTGS2, DENND4A, VEGFA, MT2A, SKIL, CCL20, NCOA7, SERPINE1, TNFAIP8, MTMR9, SPARC, CXCL8, LAPTM4B, GADD45G, NINJ1, TNFSF4, YBX3, IL23A, IVNS1ABP, MAP3K8, THBS1, EHD1, CCN1, IFT57, ARL13B, ADGRE2, RRP12, BIRC3, CSF3, IL1B, TRAF1, AREG, SESN2, ENC1, CXCL3, PPP1R15B, LOX, ATF3, INSIG1, ZFAND2A, DLC1, SLC25A25, GADD45A, CHAC1, F3, PIGA, EIF2AK3, TMEM88, IL6ST, BCL2A1, TNFAIP2, SAT1, BAALC, ADAMTS4, DENND5A, IL33, FHL2, RGS16, CEBPD, CCL7, RGS2, LIF, SAMD4A, TWIST1, IL1A, SLAMF1, RIPK2, PMAIP1, TRIB3, CSF2, LRP12, SHISA2, NEU4, SLCO4A1, ANKRD28, RASGEF1B, CXCL1, RGS3, HRH1, ADAMTS14, HEG1, TWIST2, SRGAP2B, IL1RN, NFKBIA, IL7R, TGM2, PPP1R15A, ODC1, SDC4, BTG2, DSEL, TNFRSF18, VEGFC, DNAJB5, TUBE1, PDLIM4, PTPN1, BCL6, IRAK2, EGR3, MARCKS, DUSP5
Column: 12864_2023_9702_MOESM5_ESM.xls-Synergy_target_genes-Table_S5_Genes_synergistically_induced_by_the_combined_IgECL_and_IL-33_stimulation_related_to_Figure_6
Caption: transcriptional synergy genes (referred to as non-synergy target genes, with log2FC ≤ 0, Table S**5**)  Additional file 5: Table S5. Genes synergistically induced by the combined IgECL and IL-33 stimulation, related to Fig. 6

Genes (12): NFKB1, FCGR2A, CCL1, CXCL2, CD274, TNFAIP8, BCL2A1, CXCL8, IL7R, NAMPT, IL1B, HPRT1
Column: 12864_2023_9702_MOESM6_ESM.xls-Sheet1-Table_S6_Sequences_of_primers_used_for_qPCR
Caption: Real-Time PCR System (ThermoFisher, MA). The sequences of qPCR primers are listed in Table **S6**  Additional file 6: Table S6. Sequences of primers used for qPCR

Paper: PMC10557204
